Paper: PMC8138124
Source: Rummagene, which extracts columns of genes from supplementary tables. Genes are given as human symbols even where the study used another organism, and not in the table's order.

Column: fmolb-08-668821.nxml--RNA-binding_protein
Caption: panels. Additional RBPs that participate in DSB signal transduction and repair are listed in **Table 1**  List of human RNA-binding proteins that participate in the chromatin-based DSB response53BP1Argonaute-2BRCA1CIRBP (hnRNP A18)WRAP53DDX1DDX5DDX17DNA-PKcsDNA polymerase ζ (yeast)DroshaDicerEDC4EWSEXOSC10FUS (hnRNP P2)GEMIN2hnRNP B1hnRNP ChnRNP DhnRNP UhnRNP UL1hnRNP UL2KUMETTL3NONOPRPF19RAD52RBM14RBMX (hnRNP G)RNase H2RNAP IIIRPASenataxinSFPQTAF15TDP-43XPGXRN2
Genes (21): BRCA1 DDX1 DDX17 DDX5 DICER1 EDC4 ERCC5 EWSR1 EXOSC10 GEMIN2 METTL3 NONO PRKDC PRPF19 RAD52 RBM14 SFPQ TAF15 TARDBP WRAP53 XRN2
